Gene lists read by software from the paper's tables and supplementary files (Rummagene). Names were converted to human gene symbols, whatever the organism studied; row order is not kept.

Genes (5): FEN1, APEX1, LIG3, PARP1, XRCC1
Column: main.nxml--Gene
Caption: AR cases and 526 healthy controls were successfully genotyped (Table 1). As display in **Table 2**  Association of polymorphisms in base excision repair pathway genes with allergic rhinitis susceptibilityPARP1hOGG1FEN1APEX1LIG3XRCC1

Paper: PMC9096143
